Paper: PMC7772804 (part 3 of 7)
Source: Rummagene, which extracts columns of genes from supplementary tables. Genes are given as human symbols even where the study used another organism, and not in the table's order.

Column: mmc2.xlsx-Supplementary_Table1-cDC3
Caption: NK cell-depleted hosts revealed the presence of 18 different immune cell clusters (Figure 4A; **Table S1**)  Table S1. List of Cluster Biomarkers, Related to Figure 4
Genes (1923): ABCB4 ABHD2 ABI2 ABLIM2 ABTB2 ACAD9 ACADL ACADM ACKR1 ACSF2 ACSF3 ACTB ACTG1 ACTN1 ACTR8 ACVR2A ACVR2B ADAM11 ADAM19 ADAM22 ADAM23 ADAM32 ADAMTS7 ADAMTSL4 ADAP1 ADCY6 ADD1 ADGRG6 ADNP ADORA2A ADRB1 ADTRP AEBP2 AFAP1 AFTPH AGAP1 AGO1 AGPAT1 AGRN AGRP AHCTF1 AHCYL2 AIF1L AK2 AKAP13 AKAP5 AKT3 ALDH16A1 ALDH1A2 ALDH1L1 ALG13 ALKBH6 ALKBH7 ALMS1 ALPK2 AMHR2 ANKDD1B ANKIB1 ANKRD13A ANKRD27 ANKRD33B ANKRD35 ANKRD36 ANKRD49 ANKRD52 ANKRD55 ANKS3 ANKS6 ANXA3 ANXA4 AOC1 AP1G2 AP1S3 AP3M2 AP3S2 AP5Z1 APIP APLP1 APOD APOO APOOL APPL1 AQP2 ARAP2 ARC ARF4 ARFGAP3 ARHGAP1 ARHGAP22 ARHGAP28 ARHGAP30 ARHGAP31 ARHGAP33 ARHGAP35 ARHGAP5 ARHGAP8 ARHGEF26 ARHGEF40 ARHGEF9 ARL13B ARL4C ARL5A ARL5C ARPIN ARRDC2 ARVCF ASAP1 ASAP2 ASGR2 ASL ASS1 ATAT1 ATCAY ATL3 ATMIN ATOX1 ATP11A ATP4A ATP8B1 ATP8B3 ATP9B ATR ATRNL1 ATRX ATXN1 ATXN7L1 ATXN7L2 AVPI1 B3GALT2 B3GNT2 B3GNT5 B4GALNT1 BAHCC1 BAHD1 BAK1 BASP1 BATF3 BBS10 BBS5 BCAM BCAS1 BCAS3 BCAT2 BCL2L14 BCL3 BCL7A BCL7C BCL9 BCLAF3 BDH1 BEND3 BEND4 BEX3 BHLHE40 BICD1 BICDL2 BIRC2 BIRC3 BLOC1S5 BLTP3A BMF BMI1 BMP1 BMP2K BMP6 BMPER BPHL BRCA1 BRK1 BRMS1L BRPF3 BSDC1 BTBD6 BTLA C1QTNF12 C1QTNF6 C2CD2 CABLES2 CABP4 CACNA1B CACNA1S CACNA2D2 CACNB1 CACNB3 CACNB4 CADM3 CALCRL CALM1 CAPN12 CAPN7 CAPSL CARMIL1 CARMIL3 CARNS1 CASC3 CASK CASP3 CASTOR1 CASTOR2 CASZ1 CAT CBARP CBFA2T3 CBLB CBLN3 CBX5 CBX7 CBX8 CC2D2A CCDC107 CCDC122 CCDC149 CCDC157 CCDC158 CCDC159 CCDC17 CCDC28B CCDC33 CCDC50 CCDC6 CCDC73 CCDC85A CCDC88A CCER2 CCL17 CCL22 CCL5 CCND1 CCND2 CCNG2 CCNI CCNYL1 CCR6 CCR7 CCSER1 CCSER2 CD200 CD274 CD2BP2 CD40 CD47 CD63 CD70 CD74 CD80 CD83 CD8A CDAN1 CDC42BPA CDC42EP3 CDCP1 CDH2 CDH22 CDH26 CDHR1 CDK12 CDK13 CDK15 CDK17 CDK5R1 CDKAL1 CDKL5 CDKN2B CDON CDSN CDYL2 CECR2 CELF4 CELF6 CENPH CENPL CENPS CEP126 CEP162 CEP350 CEP63 CEP85 CEP85L CEP95 CERCAM CERS6 CFAP184 CFLAR CHAF1A CHCHD5 CHD3 CHD6 CHEK1 CHKA CHP1 CHPT1 CHRNB1 CHST11 CHST15 CHST2 CHST3 CHST7 CIAO2B CIAPIN1 CIDEC CIITA CIRBP CISD3 CLASP1 CLASP2 CLDN10 CLDN9 CLEC16A CLEC2D CLEC4G CLIC4 CLIC5 CLIP1 CLIP2 CLMN CLPTM1 CLSPN CLU CMC2 CMC4 CMTR1 CNN2 CNN3 CNOT9 CNTRL COL17A1 COL1A1 COL20A1 COL23A1 COL27A1 COL6A3 COL9A3 COLGALT1 COP1 COX6B2 CPAP CPNE2 CREB1 CREBL2 CRIP1 CRIP2 CRISPLD2 CRPPA CRTC1 CRY2 CRYAA CRYGN CSF2RB CSNK1G1 CSNK1G3 CSRP1 CST3 CSTF3 CTNNA1 CTRC CTSH CUL7 CUTC CWF19L1 CX3CL1 CXCL16 CXCL9 CXCR5 CXXC1 CYB561A3 CYB561D1 CYB5D1 CYP51A1 CYP7B1 CYRIA CYTIP DAAM1 DACT3 DAND5 DAO DAP DAPP1 DBN1 DCAF4 DCAF6 DCBLD2 DCLK2 DCLRE1A DCTN2 DDHD1 DDR1 DDT DDX11 DDX6 DENND2B DENND3 DENND5A DENND5B DEPDC5 DGKK DHRS4 DHX57 DIP2B DIS3L DKK2 DKKL1 DLGAP3 DLL4 DLX3 DNAAF3 DNAH2 DNAH3 DNAI7 DNAJA4 DNAJB14 DNAJB2 DNAJC1 DNAJC10 DNAJC12 DNAJC22 DNASE1L3 DNLZ DNM1L DNMT3A DOCK10 DOCK9 DOK1 DONSON DPF3 DPH5 DPP10 DPP4 DRAM1 DSCAM DSCAML1 DSG2 DSTN DSTYK DTL DTX3 DUSP14 DUSP15 DUSP5 DUSP8 DUSP9 DVL1 DYNLL2 DYNLT2B EARS2 EBI3 EDA2R EDF1 EEF1AKMT2 EFCAB11 EFNA2 EFNB2 EFNB3 EHF EHMT1 EID2 EID3 EIF4B EIF4E2 EIF5A2 ELOVL7 EMC8 EML5 EML6 ENHO ENO2 ENO3 ENOX2 ENSA EPB41 EPB41L2 EPB41L5 EPHB6 EPOP EPS15 EPS8L1 EPS8L2 EPSTI1 ERAL1 ERC1 ERCC6L ERG28 ERGIC1 ERLIN1 ESCO2 ESPL1 ESS2 ETFDH ETNK1 ETNK2 ETV3 ETV6 EVA1B EXD1 EXOC3L4 EXOC6B EXT1 EXTL1 EZH2 F11R FAABTP FABP4 FABP5 FABP9 FADS2 FAH FAM107A FAM131A FAM135A FAM13B FAM156A FAM168B FAM199X FAM32A FAM3B FAM53B FAM89A FANCC FANCD2 FANCL FAP FARS2 FAS FASTKD3 FBLN5 FBRS FBRSL1 FBXL12 FBXL18 FBXL19 FBXO11 FBXO4 FBXO45 FBXO48 FBXO7 FBXW10 FCHSD2 FCSK FDFT1 FDPS FDXACB1 FFAR4 FGF1 FGFBP3 FGFR3 FHL1 FHL3 FIBP FICD FIGNL2 FILIP1L FIZ1 FLACC1 FLNB FLRT3 FLT3 FLVCR1 FLYWCH2 FMNL2 FMO2 FMO5 FNBP1 FNBP1L FNDC10 FNDC4 FNDC7 FOXK2 FOXN2 FOXP4 FPGT FRMD4A FRS2 FRS3 FRYL FSCN1 FSCN2 FSD1L FST FSTL1 FUT4 FUT8 FUZ FXYD2 FYCO1 FYN FYRD1 FZD5 GABARAPL1 GABPB1 GABRD GADD45B GAL3ST2 GALNT1 GALNT12 GALNT2 GAS2 GATB GBP2 GBP5 GCA GCAT GCH1 GCNT4 GCSAM GDAP1 GDI1 GDPD5 GEN1 GET4 GFER GFPT1 GFPT2 GGA2 GGA3 GGTA1 GHITM GINS3 GK5 GLCCI1 GLIPR2 GLIS2 GLIS3 GLS GLS2 GMCL1 GNAI3 GNB4 GNGT2 GNL2 GOLGA7B GOSR2 GOT1 GOT2 GPBP1 GPC1 GPCPD1 GPM6B GPR132 GPR137B GPR157 GPR162 GPR183 GPR19 GPR4 GPR68 GPRASP1 GPRC5A GPRC5D GRAMD1B GRAMD2A GRAMD2B GRHL1 GRIA3 GRID1 GRIN2C GRIN2D GRK3 GSDMD GSTM4 GSTO1 GSTP1 GSTT1 GSTT2 GTF2A1 GTPBP1 GTPBP2 GTPBP4 GUCD1 GYG1 GYPC H1-10 H2AC20 H2AZ1 H2AZ2 H2BC3 H4C2 HAAO HACL2 HAND2 HAP1 HAT1 HAUS7 HAUS8 HAVCR1 HCN3 HDAC11 HEATR6 HEATR9 HECTD2 HECW2 HERC3 HERC6 HERPUD1 HES6 HESX1 HEXIM2 HFE HGD HHIP HINT2 HINT3 HIVEP1 HMCN2 HMG20B HMGCR HMGCS1 HMGN3 HMGXB3 HNF1B HNRNPA1 HNRNPH3 HOMEZ HOOK2 HOXA4 HPS6 HRAS HSBP1L1 HSD11B2 HSD17B7 HSF2 HSH2D HSPBAP1 HTR7 HTRA2 HUS1B HUWE1 HVCN1 HYLS1 IAH1 IBA57 ICAM1 ICAM4 ICAM5 ICE1 ICMT ICOSLG ID2 IDI1 IFFO2 IFNLR1 IFT122 IFT140 IFT25 IFT27 IFT38 IFT57 IFT88 IGSF23 IGSF3 IGSF9 IKBKB IKZF4 IL12B IL15 IL15RA IL18BP IL21R IL22RA2 IL27 IL2RA IL33 IL4I1 IL6ST IL7 IL7R IL9R IMMP2L INF2 INKA1 INO80D INPP5B INPP5E INPP5J INSL6 INSM1 INVS IQCB1 IRF1 IRF3 IRF4 IRF8 ISCA2 ISCU ITGA4 ITGB1 ITGB8 ITM2C IVD IZUMO4 JADE3 JAK2 JCAD JMJD4 JOSD1 JPT2 JRK JUP KANK2 KANSL3 KCNB1 KCND1 KCNH3 KCNH4 KCNK6 KCNN1 KCP KCTD14 KCTD5 KCTD9 KDM1B KDM2B KDM4A KDM6A KDR KHNYN KIF16B KIF17 KIF1A KIF21B KIF24 KIF2A KIF4A KIFC2 KIT KLC2 KLF6 KLF8 KLHDC8B KLHL10 KLHL32 KLHL5 KLHL8 KLRD1 KLRK1 KMT2A KMT5A KNOP1 KPNA3 KRABD3 KRCC1 KRIT1 KRT222 KRTCAP3 KSR1 KTN1 KYNU L1CAM LACTB LAD1 LAG3 LANCL1 LAPTM4B LARGE1 LARP1B LDHD LDLR LDLRAD4 LENG1 LENG8 LENG9 LGALS4 LGI4 LGR5 LHPP LHX2 LIG3 LIMA1 LIN52 LIPE LIX1L LMBR1L LMLN LMNB2 LMO4 LNX2 LOXL2 LOXL3 LPAR3 LPCAT1 LPP LRATD2 LRBA LRCH1 LRFN1 LRIG1 LRP8 LRRC40 LRRC42 LRRC45 LRRC56 LRRC8C LRRCC1 LRRK1 LRSAM1 LSM1 LSP1 LTA LTC4S LTO1 LY75 LYSMD2 LZIC M1AP MAB21L3 MACC1 MAFA MAGEE1 MAGI2 MAGI3 MAIP1 MALT1 MAMLD1 MAN2C1 MANBAL MANSC1 MAOA MAOB MAP10 MAP3K1 MAP3K14 MAP4 MAP4K4 MAP4K5 MAPDA MAPK11 MAPK13 MAPK1IP1L MAPKBP1 MARCKS MARCKSL1 MARF1 MARVELD1 MAST2 MBD1 MBIP MBTD1 MCAT MCCC2 MCEMP1 MCM3AP MCM8 MCRIP2 MEAF6 MED1 MED10 MED11 MED31 MED6 MEGF8 MELK MEOX2 METTL17 METTL27 MEX3A MEX3B MFGE8 MFHAS1 MGAT4B MICAL3 MICALL1 MICU1 MICU3 MIF4GD MIGA1 MINK1 MIS18BP1 MLF2 MLH1 MLLT1 MLLT6 MLST8 MMAA MMAB MMACHC MMD MMP25 MMP7 MMS22L MNMIP1 MOB1A MOB3A MORN1 MORN2 MORN4 MPI MPND MPP3 MPST MPV17L MPZL1 MPZL2 MRC2 MREG MRPL14 MRPL38 MRPL45 MRPL53 MRPS6 MRPS7 MRRF MRTFA MSI2 MSMO1 MSRB3 MSS51 MTBP MTF1 MTHFD2 MTHFS MTIF3 MTMR1 MTMR12 MTMR14 MTMR4 MTMR7 MTSS2 MUC1 MVD MVP MX1 MYB MYBL2 MYCL MYEF2 MYH15 MYH9 MYL1 MYL12A MYL7 MYLK MYO10 MYO15B MYO1B MYO1C MYO1G MYO1H MYOM1 MZF1 N4BP2L1 NABP1 NAE1 NANS NAP1L1 NAPRT NAPSA NAV1 NBDY NBL1 NBN NCAPD2 NCCRP1 NCK2 NCOA2 NCOA3 NCOA5 NCOA7 NDNF NDRG2 NDRG4 NDUFAF2 NECAP2 NECTIN1 NECTIN2 NEDD4 NEDD4L NENF NET1 NETO2 NEURL1B NFAT5 NFE2L1 NFE2L3 NFKB1 NFKB2 NFKBIA NFKBIB NFKBIE NFYA NHLRC2 NIBAN1 NIBAN3 NINL NIPAL1 NIPSNAP1 NKX1-2 NLRC5 NLRP10 NMD3 NMNAT1 NMNAT3 NMRK1 NOS1AP NOSTRIN NOXO1 NPR1 NPR2 NPRL3 NQO1 NR1H3 NR1I4 NR2C2 NR2F6 NR3C2 NR4A3 NR6A1 NRBP2 NRDE2 NREP NRG1 NRG2 NRIP1 NRP2 NSMCE3 NSUN4 NTHL1 NUAK1 NUAK2 NUB1 NUDT1 NUDT14 NUDT16 NUDT17 NUDT7 NUDT8 NUDT9 NUP54 NUP85 NUP98 NXF1 NXF2 NXPE3 OAF OAT OBSCN OCLN ODAD1 OFD1 OGFRL1 OLA1 OPRD1 ORAI2 OSBPL10 OSBPL3 OSGIN2 OTUD1 OTUD5 OXLD1 P2RX5 P2RY10 PACC1 PACSIN1 PAF1 PAFAH1B3 PALLD PALM2AKAP2 PALS1 PAN2 PAN3 PAPOLB PAPOLG PAPSS2 PAQR8 PARD3B PARP11 PARP4 PARP8 PATE2 PATZ1 PAXBP1 PBX3 PBXIP1 PCED1A PCGF1 PCGF5 PCSK4 PCYT1A PCYT2 PDCD1 PDCD1LG2 PDE10A PDE4A PDE4B PDE4C PDE4DIP PDE5A PDHX PDK3 PDLIM4 PDLIM5 PDP2 PDRG1 PDZD4 PDZK1IP1 PELI2 PERP PEX13 PEX16 PFDN5 PFKFB3 PFN2 PGAP2 PGAP6 PGLS PGPEP1L PHACTR1 PHETA2 PHF21A PHF21B PHF6 PHIP PHKA1 PHKB PHKG2 PHLDB1 PHLPP1 PHTF2 PI4K2B PIAS3 PIGO PIGP PIK3CB PIK3R1 PIK3R3 PIK3R5 PIP4K2C PIWIL4 PKIB PKP3 PLA1A PLA2G4F PLAAT3 PLAG1 PLAT PLCD3 PLCL1 PLD2 PLEK2 PLEKHA1 PLEKHA5 PLEKHA7 PLEKHB2 PLEKHG2 PLEKHM2 PLEKHN1 PLEKHS1 PLK4 PLPP6 PLPPR4 PLS3 PLSCR1 PLSCR2 PLXDC2 PLXNC1 PLXND1 PMAIP1 PMEL PMM1 PMVK PNCK PNPLA6 PNPLA8 POGK POGLUT1 POLB POLD1 POLQ POLR1C POLR3C POU5F1 PPAT PPDPF PPFIA3 PPFIBP1 PPFIBP2 PPHLN1 PPM1E PPM1K PPP1CB PPP1R14A PPP1R14C PPP1R16A PPP1R1A PPP1R36 PPP1R3E PPP1R3F PPP2R3A PPP2R5D PPP4R2 PRCP PRDM8 PRDM9 PREX1 PRG2 PRKAB2 PRM2 PRNP PROCR PROSER2 PRPF38B PRPH PRPSAP1 PRR12 PRR14 PRR22 PRR7 PRSS36 PRSS8 PSCA PSD PSIP1 PSMB8 PSMB9 PSMD9 PSME1 PSME2 PSMG4 PTCD2 PTCHD1 PTDSS2 PTGER3 PTGER4 PTK2 PTK6 PTMS PTOV1 PTPN21 PTPN3 PTPRS PURB PUS10 PVR PWP1 PXDC1 PXMP2 PYCR1 QSER1 RAB11FIP1 RAB11FIP2 RAB11FIP3 RAB12 RAB21 RAB23 RAB26 RAB30 RAB38 RAB39B RAB3IP RAB4B RAB5B RAB8A RAB8B RAB9A RABEP1 RABEP2 RABGAP1L RAD21 RAD50 RAD51B RAD54L RAI14 RALA RALGAPB RAMP3 RANBP2 RAP2A RAP2B RAPGEF2 RAPGEF4 RARRES1 RASA2 RASA4 RASAL2 RASD1 RASGEF1A RASGEF1C RASIP1 RASL10A RASSF2 RASSF3 RBBP7 RBBP8 RBL1 RBM17 RBM4 RBM48 RBM4B RBP1 RBPMS RC3H2 RCL1 RCSD1 RDH13 RDX REEP1 REL RELA RELB RELT REM1 REP15 REPIN1 REST REV1 REXO4 RFT1 RFTN1 RFX5 RFXANK RGMB RGS1 RGS10 RGS12 RGS3 RGS7BP RGS9BP RHBDL3 RHOD RIC1 RIMS3 RIN1 RINT1 RNASEH2B RND1 RNF114 RNF115 RNF122 RNF152 RNF157 RNF180 RNF181 RNF19B RNF43 ROGDI ROR1 RPA3 RPAIN RPGR RPS19 RPS27L RPS6KA5 RPSA RPTOR RPUSD3 RRAD RRAS2 RS1 RSPRY1 RTKN RTL6 RTN1 RTN4R RTTN RUBCN RUSC1 RWDD2B RYR3 S100A3 S100A4 S100PBP SAC3D1 SACK1D SAMD10 SAMD14 SAMD4A SAMD5 SAMSN1 SAMTOR SAP25 SAV1 SBDS SBF1 SBF2 SBNO2 SCAI SCAPER SCIN SCLT1 SCN2B SCN4B SCRN2 SCT SCUBE3 SCYL2 SDHAF1 SEC14L2 SEC22A SEC31B SELPLG SEMA3F SEMA4A SEMA4C SEMA6D SEMA7A SENP7 SEPHS1 SEPSECS SERINC5 SERPINB9 SETDB2 SFI1 SFMBT1 SGO1 SH2D4A SH2D5 SH3BP1 SH3BP4 SH3PXD2A SHCBP1 SHISA8 SHMT1 SHPK SHTN1 SIAH1 SIGIRR SIN3A SINHCAF SIPA1L3 SIRT4 SIRT5 SKIL SLAMF1 SLAMF7 SLC18A1 SLC22A23 SLC25A1 SLC25A10 SLC25A11 SLC25A19 SLC25A25 SLC25A29 SLC25A34 SLC25A35 SLC25A38 SLC25A4 SLC25A40 SLC26A2 SLC27A3 SLC2A6 SLC30A4 SLC33A1 SLC35A3 SLC35B4 SLC38A2 SLC41A1 SLC43A3 SLC44A1 SLC44A5 SLC45A1 SLC46A3 SLC49A4 SLC4A2 SLC4A8 SLC52A3 SLC5A3 SLC68A1 SLC6A3 SLC7A1 SLC8A2 SLC9A7 SLCO2A1 SLCO5A1 SMARCAD1 SMARCE1 SMCHD1 SMIM10L1 SMURF1 SNAPC2 SND1 SNED1 SNN SNRNP25 SNTB1 SNX11 SNX16 SNX22 SOCS1 SOCS2 SOD1 SOD3 SOWAHC SOWAHD SOX4 SP140 SPATA2 SPATS2 SPECC1 SPECC1L SPG11 SPIB SPIC SPINT2 SPIRE1 SPNS2 SPOP SPPL3 SPR SPRED1 SPRED3 SPSB1 SPX SRC SRCAP SREBF2 SRGAP1 SRI SRL SSH1 ST3GAL1 ST3GAL2 ST3GAL3 ST6GALNAC3 ST6GALNAC6 ST8SIA1 ST8SIA4 ST8SIA6 STAP2 STARD10 STARD4 STARD7 STAT1 STAT3 STAT4 STAT5A STBD1 STIMATE STK38L STK4 STKLD1 STOML1 STRA6 STRADA STRBP STRIP2 STX11 STX19 STX1B STX6 STX8 STXBP1 STXBP3 STXBP4 STXBP6 STYX SUB1 SUCLG1 SUDS3 SUGP2 SUGT1 SULT4A1 SUMO2 SUOX SUSD2 SWAP70 SYN3 SYNE2 SYNGR2 SYNGR3 SYNJ1 SYNPO2 SYT7 TAB3 TAF15 TAF4B TAGAP TAGLN TAGLN2 TAMALIN TANGO2 TANK TAP1 TAP2 TAPBP TAPBPL TASOR2 TAX1BP3 TBC1D1 TBC1D10A TBC1D15 TBC1D16 TBC1D4 TBC1D8 TBC1D9 TBL1X TCF3 TCF7 TCF7L1 TCP11L1 TDRD3 TDRKH TENT5C TEPSIN TES TEX15 TFDP2 TG TGFB1I1 TGIF2 THAP12 THAP2 THBS4 THEM6 THOP1 TIA1 TICAM1 TIGD3 TIMD4 TIMM21 TIMP3 TJAP1 TJP3 TLCD3A TLE2 TLE3 TLX2 TM4SF5 TM7SF2 TMCC2 TMCC3 TMEM120B TMEM123 TMEM127 TMEM128 TMEM131 TMEM131L TMEM132C TMEM150C TMEM151B TMEM158 TMEM168 TMEM176A TMEM176B TMEM18 TMEM215 TMEM231 TMEM39A TMEM52B TMEM63B TMEM70 TMEM72 TMEM82 TMEM8B TMOD1 TMOD2 TMPRSS2 TMPRSS4 TMSB4X TMTC2 TMUB1 TNFAIP8 TNFRSF11A TNFRSF18 TNFRSF4 TNFRSF9 TNFSF15 TNFSF4 TNFSF9 TNIP1 TNIP2 TNNI2 TNNI3 TNNT2 TNNT3 TNS2 TOP2A TOR1AIP2 TOX2 TOX3 TPK1 TPM1 TPM2 TPM4 TPRN TRAF1 TRAF2 TRAF3 TRAF6 TRAFD1 TRAPPC11 TRAPPC2 TRDMT1 TRIM24 TRIM35 TRIM43B TRIM5 TRIM6 TRIM7 TRIOBP TRIP10 TRMU TRPT1 TSC1 TSPAN13 TSPAN2 TSPAN3 TSPAN33 TSPOAP1 TSPYL2 TSSK4 TTC14 TTC17 TTC3 TTC36 TTC39A TTC8 TTC9C TTF1 TTL TTLL5 TTLL9 TTN TTYH2 TTYH3 TUBA1A TUBB TUBB2A TUBB2B TVP23A TWSG1 TXNDC17 TYK2 TYMS UAP1 UBA52 UBA7 UBE2E2 UBE2F UBE2L6 UBE2Z UBE3D UBQLN2 UBXN2A UHRF1 UMAD1 UNC45B UPB1 UPK1A UQCRH USF1 USP11 USP12 USP35 USP49 USP54 UVRAG VASH1 VASH2 VAV2 VBP1 VCAM1 VCP VDR VHL VOPP1 VPS25 VPS39 VRK2 VSIG10 VTI1A WASHC1 WBP1 WDR1 WDR25 WDR27 WDR6 WDR83 WDR86 WDR90 WDR91 WHR1 WNK1 WNT11 YES1 YJEFN3 YTHDF2 YWHAQ ZBED5 ZBTB10 ZBTB12 ZBTB18 ZBTB26 ZBTB33 ZBTB37 ZBTB38 ZBTB42 ZBTB46 ZBTB49 ZC2HC1A ZC3H10 ZC3H12C ZC3H7A ZC3H7B ZDHHC17 ZDHHC3 ZDHHC6 ZEB1 ZFAND6 ZFC3H1 ZFHX4 ZFP3 ZFP36L1 ZFP62 ZFP69 ZFR2 ZFYVE1 ZGPAT ZHX2 ZKSCAN1 ZKSCAN3 ZMAT1 ZMIZ2 ZMYM1 ZMYM2 ZMYM4 ZMYM5 ZMYM6 ZMYND15 ZMYND8 ZNF219 ZNF296 ZNF319 ZNF445 ZNF568 ZNRF1 ZUP1

Column: mmc2.xlsx-Supplementary_Table1-MoDC
Caption: NK cell-depleted hosts revealed the presence of 18 different immune cell clusters (Figure 4A; **Table S1**)  Table S1. List of Cluster Biomarkers, Related to Figure 4
Genes (866): ABCA9 ABLIM2 ACADM ACKR3 ACLY ACO1 ACOT11 ACOT7 ACOX3 ACP3 ACSL3 ACSS1 ACVRL1 ACY1 ADAM10 ADAM15 ADAMTSL5 ADCY9 ADGRG5 ADGRG6 ADGRL3 ADORA2B ADORA3 ADRA2A ADRB1 ADSS1 AFDN AGMO AGPAT4 AHCYL2 AIFM2 AK3 AK4 AK8 AKAP5 ALCAM ALDH1A2 ALDOC ALPK2 AMZ1 ANK2 ANKDD1A ANKRD13B ANKRD37 ANLN ANPEP ANXA1 ANXA2 ANXA4 APBB2 APEX1 APH1B APLN APLP1 APLP2 AREG ARHGAP39 ARHGAP6 ARHGEF12 ARHGEF40 ARHGEF6 ARL10 ARL3 ARL6 ARMC9 ARRB1 ARSI ASB4 ASF1B ASGR2 ASNSD1 ASPM ATG9B ATIC ATOX1 ATP1A3 ATP5IF1 ATP6V0A2 ATP8B1 ATRNL1 AURKB AVPI1 AXL B3GNT7 BAG3 BAIAP2 BARD1 BATF3 BBS12 BBS5 BCAM BCAS1 BDH1 BEND4 BFSP1 BHLHE40 BIRC5 BLNK BRI3BP BRIP1 BTBD17 BTBD3 BUB1 BUB1B C4B CACNA1B CACNA1D CACNA1F CACNB4 CAMK2G CAPG CAPN2 CAPN5 CAVIN1 CBFA2T3 CCDC102A CCDC112 CCDC122 CCDC170 CCDC69 CCDC88A CCDC91 CCL17 CCL24 CCNA2 CCNB2 CCND1 CCNE1 CCNE2 CD200R1 CD226 CD300LG CD302 CD34 CD74 CD81 CDC20 CDC45 CDC6 CDCA3 CDCA5 CDCA7 CDCA8 CDH1 CDK1 CDKL2 CDKN3 CEBPE CELF4 CENPE CENPF CENPH CENPK CENPM CERCAM CERK CFAP45 CFP CGNL1 CHAF1A CHCHD3 CHCHD6 CHD5 CHEK1 CHN2 CHRNA5 CIAO2A CIITA CIT CKAP2L CKM CKS1B CLEC1A CLEC2L CLMN CLMP CLSPN CLYBL CMBL CMTM4 CNN3 COLGALT1 COMT COTL1 COX7B COXFA4L2 CPPED1 CPQ CRAT CREB5 CREG2 CRELD1 CRIP1 CRIP2 CSF2RA CSF2RB CSPG4 CTDSPL CTNND2 CTSF CTSZ CXCL1 CXCL14 CYP2S1 CYSLTR1 DAGLA DAGLB DAPK1 DBI DCSTAMP DECR1 DEF8 DHCR24 DHFR DIAPH3 DIP2C DIRAS2 DLGAP5 DMTN DNA2 DNAJC25 DNER DNMT3A DNTT DOCK7 DOK2 DOLPP1 DPEP3 DPYS DSCC1 DUSP23 E2F1 E2F7 E2F8 ECM1 EEF1AKMT1 EEF1AKMT4 EFCC1 EFNB2 EGR2 EGR4 EHF EIF3L ENG ENOPH1 ENTREP1 EPHA10 EPHX1 EPM2A EPOP EPS8 ERC2 ESCO2 ESPL1 ESPN ETFB EVA1B EXO1 F10 F11R F2RL2 F7 FADS1 FAHD1 FAM124A FAM161A FAM162A FAM168A FAM20A FAM217B FAM229B FAM78B FANCD2 FCGR2B FCRLB FGD6 FGFR1 FHL3 FKBP1B FLNB FLRT3 FLYWCH1 FLYWCH2 FN1 FNDC7 FOXJ1 FOXM1 FURIN FXYD7 FZD4 GABBR2 GALE GALNT10 GALNT3 GALNT9 GAPDH GASK1B GCK GEMIN6 GFI1B GFRA2 GINS1 GINS2 GIPC1 GK5 GM2A GMNN GPR155 GPR68 GPR82 GPR85 GPRC5A GPX1 GRAMD4 GSG1 GTPBP8 GYS1 H1-5 H2AC8 H3C3 HAAO HACD1 HEATR3 HEBP2 HELLS HEMK1 HEPACAM2 HES2 HFE HIPK2 HIRIP3 HMMR HOMER1 HOPX HR HSD3B7 HSPB1 HSPB7 HTR7 HTRA3 ICA1L IDH1 IGSF8 IGSF9 IL31RA IL36R IL6 IL7 IMPA2 INF2 INPP5F IRAG2 IRF4 IRGC ITGAX ITPK1 JAG2 JPT2 JUP KANK3 KAZALD1 KCNC3 KCND1 KCNE3 KCNG2 KCNK13 KCNN4 KCNQ1 KCTD17 KDELR3 KDM4A KIF11 KIF13A KIF14 KIF15 KIF19 KIF1A KIF20A KIF22 KIF2C KIF4A KIFAP3 KIFC3 KLF8 KLHL3 KLHL33 KNL1 KSR2 LACTB LCLAT1 LDAF1 LDLRAD1 LEMD2 LGALS3 LGI3 LGI4 LIG1 LIMA1 LIPA LIPT2 LMLN LMNA LMO1 LPAR1 LPCAT1 LPL LRR1 LRRC20 LRRC32 LRRC42 LRRC49 LSMEM1 LSR LTA4H LTB4R LTBP3 LUZP1 LXN LYZL4 MAG MALT1 MAMDC2 MAMLD1 MAN2A2 MAP3K6 MAP4K1 MARVELD1 MAST1 MASTL MATN4 MCCC2 MCM10 MCM2 MCM3 MCM4 MCM5 MCM7 MCUB MDGA1 ME2 MEGF11 MEGF8 MEIS3 METTL21A MFGE8 MFHAS1 MFSD6L MGST3 MICAL2 MIS18BP1 MITF MKI67 MMP12 MMP19 MMS22L MOB3B MORN2 MRAS MRGPRE MRM3 MRPL51 MRPL55 MRPS22 MRPS6 MRTFB MT3 MTCL2 MTFR2 MTHFD1 MTMR7 MUC2 MVD MYL7 MYO1B MYO1E MYO7A MYO9A MYOF MYRF NAAA NAGA NAP1L2 NAPEPLD NAV1 NBN NCAPD2 NCAPG NCKIPSD NCS1 NDC1 NDC80 NDNF NECAB3 NECTIN1 NECTIN2 NEGR1 NEK2 NES NET1 NEURL1B NEURL2 NFIX NGFR NHERF2 NHP2 NIM1K NIT2 NLRX1 NOP16 NOS3 NOSTRIN NPHP3 NPTXR NR2F6 NRBP2 NSL1 NUCB2 NUDT19 NUDT2 NUDT8 NUF2 NUP42 NUP93 NUSAP1 OCSTAMP OIP5 OLFM1 OMP OPN3 ORM1 OTOF OXCT1 P2RX5 P2RY1 P2RY14 P4HA2 PAK4 PALD1 PALLD PAQR4 PAQR7 PARS2 PARVB PBK PCBP3 PCDH7 PCLAF PCYOX1L PCYT1B PDE8A PDGFB PDIA5 PDLIM1 PECR PELI2 PEX11G PFKP PGAM1 PGF PGM2 PHACTR1 PHETA1 PHETA2 PHF19 PHLDA1 PHLDA3 PIANP PIGQ PIK3R6 PIMREG PIP5K1C PIWIL2 PKMYT1 PLCL1 PLD3 PLEKHA8 PLEKHG5 PLET1 PLIN3 PLK1 PLPP1 PLPP2 PLPPR4 PLS3 PLTP PLXDC2 PLXNA1 PLXNA4 PLXND1 POGLUT2 POLA1 POLD4 POLE POLR2H PON2 PPARGC1B PPFIBP1 PPM1N PPP1R14B PPP1R3E PRCP PRDX3 PRELID2 PRKAR2A PROS1 PROSER2 PRR11 PRR15 PRR5L PRSS27 PSMA4 PTGER2 PTGFRN PTGIR PTGS1 PTPRS PTRH1 PUS7 PXDC1 PYCARD QDPR QPCT RAB3D RAD51 RAD51AP1 RAD54B RAD54L RAI14 RAMP1 RANBP1 RANGRF RAP2A RAPH1 RARB RASGRF2 RASSF8 RBM44 RCC1 RCOR2 RELT REM1 RFC4 RGL3 RGS11 RHOC RIN3 RMI2 RNF141 RNF152 RNF180 RPS6KA2 RPS6KA3 RPS6KA4 RPS6KC1 RPUSD4 RRAS2 RRM1 RRM2 RRP12 RTN1 RXRA RYK RYR1 S100A1 S100A10 SAC3D1 SAMD1 SAMD11 SATB2 SBK1 SCARF2 SCEL SCN1B SCN2B SDC1 SDF2L1 SEC16B SEC22C SELENBP1 SELENOI SEPSECS SERF1A SERPINB12 SERPINE1 SGO1 SH3BGRL3 SH3KBP1 SH3PXD2B SH3TC1 SHANK1 SHB SHCBP1 SHQ1 SHTN1 SIGMAR1 SIL1 SIRAL1 SKA1 SLAMF8 SLAMF9 SLC13A3 SLC22A4 SLC24A4 SLC25A13 SLC25A24 SLC27A3 SLC29A3 SLC36A1 SLC36A2 SLC36A4 SLC37A4 SLC39A10 SLC39A11 SLC39A14 SLC41A2 SLC41A3 SLC48A1 SLC4A11 SLC4A5 SLC52A3 SLC5A3 SLC66A2 SLC67A1 SLC7A2 SLC9A4 SLC9A6 SLC9D1 SMC2 SMDT1 SMIM5 SMO SMTNL2 SMYD2 SNTG1 SOCS6 SOX12 SPA17 SPACA9 SPAG5 SPATA6 SPC24 SPC25 SPINK2 SPINT1 SPRED3 SQLE SRC SRGAP3 ST3GAL3 ST3GAL5 ST6GALNAC6 ST7 STAC2 STBD1 STEAP3 STIL STK32C STMN1 SULT1A1 SUSD4 SV2B SVIL SYCE2 SYN1 SYNPO TACC2 TACC3 TAOK3 TBC1D16 TBC1D32 TBXAS1 TCF19 TCHH TDRKH TENM4 TEP1 TEX14 THAP12 THOP1 THRB THSD4 THYN1 TIAM1 TICRR TIMP1 TIPE1 TIPIN TJP2 TK1 TLCD3A TLE6 TMEM132A TMEM17 TMEM216 TMEM229A TMEM237 TMEM238 TMEM25 TMTC2 TNFRSF21 TNIP2 TNIP3 TNS1 TNS4 TOP1MT TOP2A TPK1 TPMT TPX2 TRAF5 TRIM2 TRIM29 TRIM46 TRIP13 TROAP TRPM4 TSKU TSPAN33 TSPAN5 TSPAN9 TSPOAP1 TSSK6 TSTD3P TTC9 TTK TUBA1A TUBA1B TUBB TUBB2A TUBB6 TUBD1 TUSC3 TXNRD3 TYMS UBASH3B UBE2C UBE2E2 UBTD1 UCHL1 UCP2 UHRF1 UNC119 UNC13A UNG UPB1 UQCC2 UST VAT1 VAV2 VCL VDAC1 VDR VWF WDR46 WDR91 WFS1 WNT11 YDJC YWHAH ZBTB32 ZBTB46 ZBTB7C ZC3HAV1L ZCCHC3 ZFHX3 ZYX

Column: mmc2.xlsx-Supplementary_Table1-Monocytes1
Caption: NK cell-depleted hosts revealed the presence of 18 different immune cell clusters (Figure 4A; **Table S1**)  Table S1. List of Cluster Biomarkers, Related to Figure 4
Genes (858): A4GALT ABCA9 ABCC5 ABHD12 ABHD15 ACAT1 ACER3 ACO1 ACP2 ACTR3 ACYP2 ADA ADAM15 ADAM33 ADAM9 ADAP2 ADAR ADCY9 ADGRE1 ADGRG6 AEN AGTRAP AHRR AIDA AIF1 ALAS2 ALDH16A1 ALDH1B1 ALDH1L1 ALDH2 ALDH7A1 ALG1 ALG12 ALG3 ALG8 AMBP AMDHD2 AMIGO3 ANG ANKFY1 ANKLE2 ANKS1A ANO10 AOAH AP1B1 AP1S1 AP1S2 AP2A2 AP2M1 AP2S1 APBA1 APLNR APOBEC1 APOC1 APOC4 APOD APOE APOF APP ARAP1 ARF4 ARHGAP17 ARHGAP19 ARHGAP23 ARHGEF10 ARHGEF10L ARL15 ARMCX3 ARSI ASAH1 ASAH2 ATF3 ATF6 ATP10A ATP13A1 ATP13A2 ATP2A2 ATP5PO ATP6V0A1 ATRNL1 AXL B3GALNT1 B3GALT4 B3GLCT B4GALT4 B4GALT5 B4GALT6 BACH1 BATF2 BATF3 BFSP1 BLVRA BMP2 BST2 C1QA C1QB C1QC C1QTNF1 C1RL C2 C4B C6 CABLES1 CALHM6 CALML4 CALR CAMK1 CAMK1D CAMKK2 CAPZA2 CASP1 CASP4 CCDC106 CCDC152 CCDC17 CCDC22 CCDC50 CCDC86 CCL2 CCL24 CCL4 CCL7 CCL8 CCR2 CCR5 CD163 CD180 CD300LG CD302 CD38 CD40 CD5L CD74 CD83 CD86 CDS1 CELF4 CENPB CENPT CEP78 CEPT1 CFAP45 CFB CFH CFP CGAS CHIC1 CHID1 CHMP4B CHP2 CHST7 CKB CLCN5 CLCN6 CLEC10A CLEC12A CLMP CLN6 CLN8 CLTA CLTC CLUH CMKLR1 CMPK2 CMTM3 CNDP2 CNKSR3 CNP COL3A1 COLEC12 COMMD9 COMT COPRS COXFA4 CP CPNE2 CRAT CRYBB1 CRYL1 CSF1R CTBP2 CTNND1 CTNS CTSB CTSC CTSZ CUEDC2 CXCL1 CXCL10 CYBB CYFIP1 CYP20A1 CYP27A1 CYSLTR1 DAGLB DAXX DBI DCK DCLRE1C DCN DCP2 DCXR DDX28 DDX60 DENND1A DENND2A DEPTOR DERA DHRS3 DHX58 DMAC1 DNAAF3 DNAJB11 DNAJB5 DNAJC13 DNASE2 DNM1 DOCK1 DOK2 DOLPP1 DPP7 DPPA3 DPYSL2 DRAM2 DRC10 DSE DTX3L DUSP18 DUSP22 DUSP3 EDNRB EEF1AKMT1 EEIG2 EGR2 EHD4 EHMT2 EIF2AK2 ELMO2 EMP3 ENHO ENOX2 ENPEP ENPP1 EOGT EPB41L1 EPS8 EPSTI1 ERLIN1 ERP29 ESPL1 ESR1 ETFB ETHE1 ETV1 EVI2A EVI5 EXOG EXT1 F13A1 FABP3 FADS6 FAHD1 FAM110B FAM234A FAM43A FASTKD2 FBXL19 FBXW4 FCER1G FCGR1A FCGRT FEZ2 FGD2 FGD4 FGGY FIGNL2 FKBP1B FKBP2 FLAD1 FLCN FLNB FNBP1L FOLR2 FOXRED1 FRMD4A FRMD4B FXYD2 GAB3 GAMT GAS6 GAS7 GATC GBA1 GBP2 GBP3 GBP7 GDA GDF15 GDF3 GDF9 GFER GJA1 GMPPB GNA12 GNPDA1 GNS GORASP1 GPAA1 GPATCH3 GPD1 GPR146 GPR160 GPR34 GPR85 GPRC5C GPSM2 GPX3 GRN GSDMD GTF3C6 GUCA1A GUSB HACD3 HACD4 HDAC9 HERC6 HEXA HMBS HMOX2 HPGDS HPRT1 HSD17B12 HSD17B4 HSP90B1 HSPA5 HSPA8 HSPBP1 HYOU1 ID3 IDH1 IDH2 IFI35 IFI44 IFIH1 IFIT1 IFIT2 IFIT3 IFITM2 IFITM3 IFNB1 IFT172 IGF1 IKBKE IL10 IL15RA IL18 IL18BP IL27 IL3RA INKA1 INPPL1 INTS6L IP6K3 IQSEC2 IRAG1 IRF1 IRF7 IRGM ISG15 ISOC1 ITM2B ITPR1 ITSN1 JARID2 JPT1 KANK2 KAT2A KCNK13 KCNK6 KEAP1 KIF13A KIF5C KIFC3 KLF2 KLF4 KLF6 LACC1 LAMP1 LAMP2 LANCL2 LAP3 LAPTM4A LGALS3BP LGALS9 LGMN LHX2 LIFR LIPG LMBRD2 LMO2 LPL LPXN LRP5 LRP6 LRRC20 LRRC25 LRRC4 LRRC59 LRRC73 LTBR LTC4S LY6E LY6K LY6S LY86 LY9 LY96 LYL1 LYVE1 MAF MAN1C1 MAN2B2 MAP3K15 MAP3K8 MAP7D3 MAPK6 MAPKAPK2 MARCKS MARCKSL1 MATN2 MCOLN2 MDGA1 MED16 MERTK METRNL MFSD1 MFSD11 MGAT1 MID1 MITD1 MLKL MLXIPL MOB3C MOGS MORC3 MOV10 MPI MPP1 MPV17L2 MRC1 MRPL16 MRPL22 MRPL27 MRPL3 MS4A4A MTHFR MTMR10 MUCL1 MX1 MYD88 MYH10 MYO7A NAA20 NAA25 NAAA NACC2 NAGPA NAPRT NAV1 NBAS NDST2 NDUFA9 NDUFC2 NDUFS8 NECAP2 NECTIN4 NEO1 NFATC2 NFKBIB NFXL1 NID2 NIPA2 NKIRAS2 NLRC4 NLRC5 NME2 NME4 NME6 NMI NMRAL1 NPL NRAP NRP1 NRROS NT5C NT5C3A NT5DC2 NUAK1 NUBP1 NUBP2 NUPR1 NUTF2 NXPE4 NYNRIN OAS2 OAS3 OASL OCRL OGFR OLFM1 OPHN1 OSBPL11 OSGEP OXSM P2RX4 P2RX7 P2RY1 P2RY12 P2RY6 PACSIN2 PAK1 PAOX PARL PARP10 PARP12 PARP14 PARP3 PARP9 PCDHGB5 PDE7B PDE8B PDGFC PDIA3 PDIA6 PDLIM4 PDSS1 PDXK PEPD PGM3 PHKA2 PHYH PID1 PIGK PIGT PIK3AP1 PIP4P1 PKDCC PLA2G15 PLA2G2D PLAC8 PLCL2 PLD1 PLD4 PLEKHG1 PLEKHG5 PLEKHO1 PLEKHO2 PLOD1 PLOD3 PLPPR3 PLSCR3 PLTP PLXNA3 PLXNB2 PML PNP PNPT1 POGLUT3 POMP PPARG PPARGC1B PPP1R12C PPP1R21 PPT2 PRKRA PRKX PROS1 PRR5 PRTN3 PRUNE2 PRXL2B PSD3 PSMA4 PSMB10 PSMB4 PSMB8 PSMB9 PSMC1 PSMC5 PSMD6 PSME1 PSME2 PSRC1 PTAFR PTPA PTPN18 PTPRJ PTPRO PUSL1 PYCR3 RAB11FIP5 RAB1A RAB29 RAB31 RAB3IL1 RAB7B RAC3 RAD23A RALGDS RAP1A RAP1B RAP2B RARS2 RASGEF1B RASGRP3 RASSF4 RBBP8 RBFA RBM19 RCN3 RENBP REPS2 RGL1 RGS10 RGS18 RGSL1 RHBDF1 RHOBTB1 RIGI RILP RILPL1 RILPL2 RIN2 RIPK3 RNASE4 RNASE6 RND3 RNF130 RNF141 RNF144B RNF150 RNF213 RNPEP RP2 RPF2 RPN1 RRP12 RRP15 RTP4 RUFY1 RUMY1 S1PR2 SAMHD1 SARS2 SASH1 SASS6 SCAMP2 SCAMP5 SCARF1 SDAD1 SDC3 SDF2L1 SDHB SDR42E1 SEC14L1 SELENOP SERINC3 SERP1 SERPINB8 SESN1 SETDB2 SFXN2 SGCB SGK3 SGPP1 SH3BGRL SHCBP1L SIAH2 SIGLEC1 SLAMF7 SLAMF8 SLC12A7 SLC12A9 SLC13A2 SLC15A4 SLC16A10 SLC16A7 SLC17A5 SLC25A10 SLC25A22 SLC25A45 SLC26A6 SLC29A3 SLC2A8 SLC30A1 SLC35B1 SLC35E3 SLC35F5 SLC38A6 SLC39A1 SLC39A10 SLC45A4 SLC46A1 SLC46A3 SLC61A1 SLC66A1 SLC7A13 SLC7A7 SLC9A9 SLCO2B1 SLFN5 SMAGP SMCR8 SMIM10L2A SMO SMPD3 SNAP29 SNAPC5 SNRNP35 SNRPA SNTA1 SNX2 SNX3 SNX30 SNX5 SNX6 SNX8 SNX9 SORBS3 SP100 SP110 SPON1 SPRED1 SRD5A3 SRGAP2 SSBP4 SSR3 STARD3 STARD3NL STARD5 STARD8 STAT1 STAT2 STEAP3 STING1 STOM STOML1 STX16 STXBP3 STXBP6 SULT1A1 SUMO3 SYNJ1 TAP1 TAPBP TBC1D13 TBC1D14 TBCB TCEA3 TCF4 TCOF1 TCP11L1 TDRD7 TENT4A TENT5A TEP1 TFE3 TFRC TGFBR2 TGFBRAP1 THBS3 TICAM2 TIFA TIFAB TIMELESS TIMP2 TIPE2 TLR1 TLR3 TLR7 TLR8 TLR9 TM7SF2 TMCC2 TMEM106A TMEM141 TMEM147 TMEM14C TMEM17 TMEM176A TMEM176B TMEM214 TMEM229B TMEM268 TMEM51 TMEM86A TMLHE TMPRSS4 TNF TNFRSF11A TNFRSF13B TNFRSF14 TNFRSF21 TNFSF10 TNFSF15 TNFSF18 TOB2 TOR1AIP1 TOR1AIP2 TOR3A TPCN2 TPPP3 TPST1 TRAFD1 TRIAP1 TRIM21 TRIM41 TRIM47 TRPV4 TSLP TSPAN17 TTC27 TUBA1B TUBB2A TUBB6 TWF1 UAP1L1 UBA7 UBE2L6 UNC93B1 USB1 USP18 UTP6 VAV2 VCAN VILL VPS33A VPS45 VRK2 VWA5A WASHC5 WDFY2 WDFY3 WDR18 WDR41 WDSUB1 WWP1 XAF1 XDH ZBP1 ZBTB12 ZBTB34 ZCCHC24 ZDHHC23 ZEB2 ZFYVE21 ZHX3 ZNFX1
